Paper: PMC8626177
Source: Rummagene, which extracts columns of genes from supplementary tables. Genes are given as human symbols even where the study used another organism, and not in the table's order.

Column: CMMM2021-8715823.nxml--Official_symbol
Caption: The genes related to m6A methylation are shown in **Table 1**  m6A methylation-related genesMETTL3METTL14METTL16YTHDC1YTHDC2YTHDF1YTHDF2YTHDF3WTAPVIRMAFTOHNRNPA2B1HNRNPCRBMXZC3H13ALKBH3ALKBH5EIF3AIGF2BP1/2/3PCIF1
Genes (19): ALKBH3, ALKBH5, EIF3A, FTO, HNRNPA2B1, HNRNPC, METTL14, METTL16, METTL3, PCIF1, RBMX, VIRMA, WTAP, YTHDC1, YTHDC2, YTHDF1, YTHDF2, YTHDF3, ZC3H13
